Paper: PMC12859018
Gene lists read by software from the paper's tables and supplementary files (Rummagene). Names were converted to human gene symbols, whatever the organism studied; row order is not kept.

Column: 41467_2025_67930_MOESM7_ESM.xlsx-Figure_S4D-Unnamed_1
Genes (5): KRT8, MAG, MBP, OLIG2, RB1CC1
